Paper: PMC11111573
Source: Rummagene, which extracts columns of genes from supplementary tables. Genes are given as human symbols even where the study used another organism, and not in the table's order.

Column: 43032_2023_Article_1437.nxml-Table_2-Gene_name
Genes (20): ADIPOQ APOA2 ARPC5L CDS2 GMPPB HGS LRCH4 LRP8 MOSPD2 NHLRC2 NUSAP1 PAFAH1B2 PAK1 SBSPON SDK2 TEAD1 TMEM11 TRAPPC3 UBAC1 WDR37
